Source: Rummagene, which extracts columns of genes from supplementary tables. Genes are given as human symbols even where the study used another organism, and not in the table's order.

Genes (714): ABHD12, ABI1, ABRACL, ACLY, ACP1, ACTB, ACTR2, ACTR3, AGO2, AIDA, AKIRIN1, ALDH18A1, ALG13, ALOX5AP, ALYREF, ANAPC5, ANKRD22, ANLN, ANP32A, ANP32E, APLP2, APOBEC3B, ARF1, ARF4, ARFGEF1, ARFGEF2, ARHGDIB, ARL1, ARL8B, ARPC4, ARPC5, ASAH1, ASAP1, ASCC1, ASCC3, ASF1A, ASPM, ASPN, ATAD2, ATG5, ATP1B1, ATP6AP2, ATP6V1A, ATP6V1C1, ATP6V1G1, ATP8B1, AURKA, AZIN1, B3GALNT1, B3GNT2, BAG2, BAZ1A, BCL2A1, BCL2L11, BCLAF1, BCOR, BHLHE40, BIRC5, BRCC3, BRI3BP, BUB1, BUB1B, BUB3, BZW1, C1S, CACYBP, CALD1, CALU, CANX, CAPN7, CARMIL1, CASP8AP2, CCL2, CCL3, CCN1, CCN2, CCN4, CCNA2, CCNB1, CCNB2, CCNE2, CCNG2, CCNL1, CCT2, CD164, CD24, CD44, CD46, CD58, CD86, CD9, CDC20, CDC42, CDC50A, CDC5L, CDC6, CDH1, CDH11, CDK1, CDK12, CDKN3, CDV3, CEACAM6, CENPA, CENPF, CENPK, CENPU, CEP20, CEP55, CERS6, CFL1, CFLAR, CGGBP1, CHML, CHMP4B, CITED2, CKAP2, CKAP5, CKS2, CLDN3, CLDND1, CLEC7A, CMPK2, CNIH4, CNN3, CNPY3, COL10A1, COL11A1, COL12A1, COL1A1, COL1A2, COL3A1, COL5A1, COL5A2, COL8A1, COMP, COPS8, COPZ1, CPEB4, CPNE3, CREB1, CREBZF, CRTAP, CSNK1A1, CSNK2A1, CST1, CTHRC1, CTNNA1, CTSB, CTSC, CTSS, CXCL10, CXCL11, CXCL9, CXCR4, DAZAP2, DBF4, DCAF13, DCUN1D1, DDA1, DDX3X, DDX42, DEGS1, DENND1B, DERL1, DESI2, DHTKD1, DHX15, DICER1, DLG1, DLGAP5, DNAJB1, DNAJC10, DNAJC3, DONSON, DOP1B, DPH3, DSG2, DTL, DYRK2, E2F8, ECT2, EDEM3, EIF2S3, EIF4A2, EIF4E, EIF5A, EML4, ENC1, ENO1, ENSA, EPPK1, EPRS1, ERBB2, ERBIN, ERG28, ERO1A, ERP27, ESRP1, ETNK1, EZH2, EZR, F11R, FAM120A, FAM20B, FAM76A, FANCI, FAP, FBXO28, FBXO45, FCER1G, FCGR1A, FCGR3B, FEN1, FGFR1OP2, FH, FKBP1A, FKBP4, FLVCR1, FN1, FNDC1, FOLR1, FOXA1, FOXM1, FOXO3, FOXO3B, FPR3, FSTL1, FUS, FYTTD1, G3BP2, GADD45B, GALNT7, GAPDH, GCH1, GDE1, GDI2, GFM1, GFPT1, GGH, GINS1, GJB2, GLUL, GMFB, GNAI3, GNB1, GOLGA7, GON7, GPR160, GPRC5A, GREM1, GSE1, GSPT1, GTSE1, GXYLT2, H2AC18, H2AZ1, H2AZ2, H2BC12, H2BC12L, H2BC21, H2BC5, H2BC9, H3C4, HACD3, HAPSTR1, HAT1, HDGFL3, HELLS, HLA-DPA1, HLA-DQA1, HLA-DQB1, HLA-DRA, HMGCR, HMMR, HNRNPC, HNRNPDL, HNRNPF, HNRNPH1, HPCAL1, HPRT1, HSD17B6, HSP90AB1, HSP90B1, HSPA1B, HSPA4, HSPA8, HSPD1, HSPH1, IFI30, IFI44, IFI44L, IFI6, IFNGR1, IGF2R, IGH, IGK, IL13RA1, ILF2, INHBA, IPO5, IRF6, ISG15, ITGB1, ITGB2, JAK1, JPT1, KBTBD2, KCNK1, KCTD3, KCTD5, KDELR1, KDELR2, KDELR3, KHDC4, KIF11, KIF14, KIF20A, KIF23, KIF2A, KIF2C, KIF4A, KMO, KPNA1, KPNA2, KPNA4, KRIT1, KYNU, LAMP1, LAPTM4B, LAPTM5, LARP4B, LCP2, LGALS8, LRIF1, LRR1, LRRC15, LRRC59, LSM4, LTAP1, LYPLA1, LYZ, M6PR, MACF1, MACROH2A1, MAD2L1, MAGOH, MAGT1, MAL2, MAN2A1, MAP4K5, MAPK1, MAPKAPK2, MAPRE1, MAT2A, MATR3, MBD4, MBNL1, MCL1, MCM4, MCMBP, MCUR1, ME2, MED1, MED17, MED6, MELK, METTL2A, METTL2B, MEX3D, MFAP2, MIA3, MKI67, MMP1, MMP11, MMP9, MOB1A, MOB4, MORF4L2, MRPL13, MRPL42, MRS2, MS4A7, MSH2, MSH6, MSI2, MTFR1, MTHFD2, MTPAP, MUC1, MYO6, NAA50, NAT1, NCALD, NCBP1, NCEH1, NCOA3, NDC1, NDC80, NDRG3, NDUFAF6, NEK2, NET1, NFE2L2, NFYB, NOLC1, NONO, NPL, NRAS, NRBF2, NREP, NRIP1, NSD2, NUCKS1, NUDCD1, NUDT21, NUF2, NUSAP1, OAS1, OAS2, OAS3, OCIAD1, OGT, OSMR, OSTC, OXR1, P4HB, PAICS, PAK2, PAPOLA, PARD6B, PARP9, PATL1, PBK, PCLAF, PCMT1, PCNA, PDE7A, PDLIM5, PERP, PEX2, PGK1, PGM3, PGRMC1, PHLDA2, PICALM, PIGX, PIK3C2A, PIK3CA, PIP4K2A, PLAU, PLAUR, PLEC, PLEKHB2, PLEKHF2, PLOD2, PLPBP, PLPP4, PMAIP1, PNP, POGK, POLE3, POLR2J, POLR2K, POLR3K, PON2, POSTN, PPA2, PPFIA1, PPIF, PPM1A, PPP1CB, PPP1R2, PPP2R5C, PPP4R2, PRC1, PRCC, PRELID3B, PRKAR1A, PRKCI, PRKDC, PRP4K, PRPF4, PRPS2, PRR11, PRRC1, PSEN1, PSENEN, PSMB4, PSMD11, PSMD12, PSPC1, PTBP1, PTER, PTP4A1, PTPN12, PTPRC, RAB10, RAB14, RAB18, RAB1A, RAB31, RAB4A, RAB5A, RAC1, RACGAP1, RAD21, RAD51AP1, RANBP2, RANBP9, RAP1GDS1, RARRES1, RARS2, RASA1, RB1CC1, RBBP4, RBFOX2, RBM47, RBM6, RC3H2, RCN2, REL, RFC5, RGS1, RHEB, RHOA, RHOB, RIGI, RIOK3, RIT1, RNF115, RNF213, RNFT1, RPRD1A, RRM1, RRM2, RSAD2, RSBN1, RSRP1, RUFY3, S100A7, S100A8, S100P, SACK1D, SAE1, SAMD12, SAMSN1, SAP30, SCARB2, SCOC, SCP2, SDC1, SDHC, SEC61A1, SELENOI, SELENOT, SEPTIN2, SERINC3, SET, SETD5, SFT2D1, SGPL1, SH3BGRL, SIAH2, SINHCAF, SKIL, SLBP, SLC16A3, SLC20A1, SLC25A32, SLC25A43, SLC2A10, SLC30A5, SLC35A3, SLC38A1, SLC39A6, SLC44A4, SLC52A2, SMAD4, SMARCC1, SMC2, SMC3, SMC4, SMG1, SMIM14, SMS, SNAP23, SNAPC3, SNX2, SNX4, SOAT1, SOX4, SP110, SPAG1, SPAG5, SPP1, SPPL2A, SPTLC2, SPTSSA, SQLE, SRGN, SRP72, SRPK2, SRSF1, SRSF10, SRSF2, SRSF3, SRSF7, SS18, SSR1, STAT1, STIP1, STK38, SULF1, SULF2, SUMO2, TAB2, TAF15, TAGLN2, TBL1XR1, TDO2, TENT2, TFAP2A, TFRC, TGIF1, THBS1, THRAP3, TIA1, TIGAR, TIMM17A, TIPRL, TK1, TM9SF3, TMED2, TMEM135, TMEM165, TMEM167A, TMEM230, TMEM245, TMEM41B, TMEM70, TMEM9B, TNFAIP3, TNFSF13B, TOB1, TOP2A, TOR1AIP1, TPD52, TPM3, TPM4, TPX2, TRAM1, TRAPPC11, TRIM27, TRIM59, TRIP13, TRPS1, TRRAP, TSR1, TTC3, TTK, TWF1, TYMS, UBA6, UBD, UBE2B, UBE2C, UBE2G1, UBE2H, UBE2J1, UBE2M, UBE2N, UBE2S, UBE2T, UBE2V1, UBXN4, UGCG, UHMK1, UHRF1, UQCRC2, URI1, USP34, USP38, VAMP3, VAMP7, VAV3, VCAN, VDAC1, VEGFA, VMP1, VTA1, WAC, WAPL, WASHC4, WSB1, WTAP, XRN2, YIPF5, YTHDF3, YWHAE, YWHAH, YWHAZ, ZBED4, ZBTB35, ZFP36L2, ZMYM2, ZNF146, ZNF148, ZNF207, ZNF281, ZNF652, ZNF814, ZWILCH, ZWINT
Column: 41598_2020_76024_MOESM2_ESM.xlsx-UpDegs-genes
Caption: the spatial distribution of the samples before and after batch effect correction (Supplementary Figure **S1**)  Supplementary Information 2

Genes (20): BIRC5, CCNA2, CCNB1, CDC20, CDK1, CENPA, EZH2, KIF11, KIF23, KIF2C, KIF4A, KPNA2, MAD2L1, PCNA, RACGAP1, RRM1, RRM2, TOP2A, TYMS, UBE2C
Column: 41598_2020_76024_MOESM10_ESM.docx-0-Correlation; 41598_2020_Article_76024.nxml--Gene; 41598_2020_76024_MOESM9_ESM.xlsx-Sheet1-Unnamed_12
Caption: 20 candidate genes and found a strong and significant correlation between them (Supplementary Table **S9**)  Supplementary Information 10

Genes (153): ABCA8, ABLIM3, ACACB, ACKR1, ACTG2, ADAMTS5, ADH1B, ADIPOQ, ADIRF, AKAP12, AKR1C1, AKR1C2, AKR1C3, ANGPTL4, ANK2, ANPEP, AOC3, APCDD1, APOD, AQP1, BOC, BTNL9, CACHD1, CAV1, CCDC69, CCDC8, CCL14, CCL28, CD36, CDC5L, CDKN1C, CES1, CFD, CHRDL1, CIDEC, CLDN11, CLDN5, CLDN8, CLEC3B, CLU, CNN1, COX7A1, CPED1, CRYAB, CX3CL1, CXCL14, DCLK1, DGAT2, DMD, DNAH3, DPT, DST, EBF1, EFEMP1, EHD2, ELF5, ENPP2, ENTREP1, FABP4, FAM107A, FCGBP, FHL1, FMO2, G0S2, GABRP, GALNT16, GHR, GNAL, GNG11, GPAM, GYG2, HBA1, HBB, HOXA5, ID4, IGF1, IGFBP6, IL17RD, IRX1, ITIH5, ITM2A, JAM2, JUP, KIT, KLHL13, KLHL29, KRT14, KRT15, KRT17, KRT5, LAMB3, LEPR, LIFR, LIPE, LMF1, LMOD1, LPL, MAOA, MATN2, MME, MUCL1, MYH11, MYLK, NDRG2, NES, NFIB, NTRK2, OGN, OPHN1, OXTR, PARVA, PDK4, PI15, PIGR, PIP, PLAC9, PLIN1, PLIN4, POLR2M, PPP1R1A, PTN, PTPRS, RAPGEF3, RBMS3, RBP7, RECK, ROBO4, RPS11, RUNX1T1, SAA2, SCD5, SCGB1D2, SCGB2A2, SCGB3A1, SFRP1, SOBP, SORBS1, SOX10, SRPX, SYNM, SYNPO2, TCTN2, TF, TGFBR3, THRSP, TMTC1, TNS1, TNXB, TP63, TRIM4, TSHZ2, VWF, ZCCHC24
Column: 41598_2020_76024_MOESM3_ESM.xlsx-DownDegs-genes
Caption: The list of upregulated and downregulated DEGs are indicated in Supplementary Tables S1 and **S2**  Supplementary Information 3

Genes (100): ACTB, ANLN, ASPM, ATAD2, AURKA, BIRC5, BUB1, BUB1B, BUB3, CCNA2, CCNB1, CCNB2, CCNE2, CDC20, CDC42, CDC5L, CDC6, CDH1, CDK1, CDKN3, CENPA, CENPF, CENPK, CENPU, CEP55, CKAP2, CKAP5, CKS2, DBF4, DLGAP5, DONSON, DTL, E2F8, ECT2, ERBB2, EZH2, FANCI, FEN1, FOXM1, GAPDH, GINS1, GTSE1, H2AZ1, H2AZ2, H2BC21, HELLS, HMMR, KIF11, KIF14, KIF20A, KIF23, KIF2A, KIF2C, KIF4A, KPNA2, MAD2L1, MAPK1, MAPRE1, MCM4, MELK, MKI67, MSH2, MSH6, NDC1, NDC80, NEK2, NUF2, NUSAP1, PAICS, PBK, PCLAF, PCNA, PRC1, RACGAP1, RAD21, RAD51AP1, RANBP2, RFC5, RHOA, RRM1, RRM2, SACK1D, SLBP, SMC2, SMC3, SMC4, SPAG5, TK1, TOP2A, TPX2, TRIP13, TTK, TYMS, UBE2C, UBE2S, UBE2T, UHRF1, VEGFA, ZWILCH, ZWINT
Column: 41598_2020_76024_MOESM8_ESM.xlsx-Table_S7-Table_S7
Caption: Stress. The top 100 nodes ranked by these four methods were selected (Supplementary Table **S7**)  Supplementary Information 8

Genes (100): ACTB, ANLN, ASPM, ATAD2, AURKA, BIRC5, BUB1, BUB1B, BUB3, CCL2, CCNA2, CCNB1, CCNB2, CCNE2, CCT2, CD44, CDC20, CDC42, CDC5L, CDC6, CDH1, CDK1, CDKN3, CENPA, CENPF, CENPK, CENPU, CEP55, CKS2, CXCR4, DLGAP5, DTL, ECT2, ERBB2, EZH2, FANCI, FEN1, FN1, FOXM1, GAPDH, GTSE1, H2AZ1, H2BC21, HELLS, HMMR, HNRNPC, HSPA4, HSPA8, IGF1, ITGB1, KIF11, KIF14, KIF20A, KIF23, KIF2C, KIF4A, KPNA2, MAD2L1, MAPK1, MCM4, MELK, MKI67, MMP9, NDC80, NEK2, NUF2, NUSAP1, PBK, PCLAF, PCNA, PIK3CA, PRC1, PTPRC, RAC1, RACGAP1, RAD21, RAD51AP1, RANBP2, RFC5, RHOA, RRM1, RRM2, SMC2, SMC3, SMC4, SPAG5, SRSF1, STAT1, TK1, TOP2A, TPX2, TRIP13, TTK, TYMS, UBE2C, UBE2T, UHRF1, VEGFA, ZWILCH, ZWINT
Column: 41598_2020_76024_MOESM8_ESM.xlsx-Table_S7-100_nodes
Caption: Stress. The top 100 nodes ranked by these four methods were selected (Supplementary Table **S7**)  Supplementary Information 8

Genes (100): ALYREF, ANAPC5, ANLN, ASPM, AURKA, BIRC5, BUB1, BUB1B, BUB3, CCNA2, CCNB1, CCNB2, CCNE2, CDC20, CDC42, CDC5L, CDC6, CDK1, CDKN3, CENPA, CENPF, CENPK, CENPU, CKAP5, CKS2, DBF4, DDX42, DHX15, DLGAP5, DTL, ECT2, EZH2, FANCI, FEN1, FOXM1, FUS, GAPDH, GINS1, H2AZ1, HMMR, HNRNPC, HNRNPF, HNRNPH1, HNRNPU, HSPA8, KIF11, KIF14, KIF20A, KIF23, KIF2C, KIF4A, KPNA2, LSM4, MAD2L1, MAGOH, MCM4, MSH2, MSH6, NCBP1, NDC80, NEK2, NUF2, NUSAP1, PBK, PCLAF, PCNA, POLR2J, POLR2K, PRC1, PRPF4, PTBP1, RACGAP1, RAD21, RANBP2, RFC5, RRM1, RRM2, SMC2, SMC3, SMC4, SRSF1, SRSF2, SRSF3, SRSF7, TK1, TOP2A, TPX2, TRIP13, TTK, TYMS, UBE2B, UBE2C, UBE2M, UBE2N, UBE2S, UBE2T, UBE2V1, WAPL, ZWILCH, ZWINT
Column: 41598_2020_76024_MOESM8_ESM.xlsx-Table_S7-the_CytoNCA
Caption: Stress. The top 100 nodes ranked by these four methods were selected (Supplementary Table **S7**)  Supplementary Information 8

Genes (100): ACTB, ACTR2, ADIPOQ, ALDH18A1, ARF1, AURKA, BIRC5, BUB1B, BUB3, CANX, CAV1, CCL2, CCNA2, CCNB1, CCNB2, CCT2, CD44, CD86, CDC20, CDC42, CDC5L, CDC6, CDH1, CDK1, CDKN3, CENPA, CLU, COL1A1, CREB1, CXCR4, DICER1, EPRS1, ERBB2, ESRP1, EZH2, FN1, FOXM1, FOXO3, GAPDH, H2AZ1, H2BC21, HAT1, HLA-DPA1, HNRNPC, HNRNPH1, HSP90AB1, HSP90B1, HSPA4, HSPA8, HSPD1, IGF1, ISG15, ITGB1, KIF11, KIF20A, KIF23, KIF2C, KIF4A, KIT, KPNA2, LAMP1, LPL, MAD2L1, MAPK1, MKI67, MMP9, MSH2, MUC1, NAA50, NCOA3, NRAS, P4HB, PCNA, PIK3CA, POLR2J, POLR2K, PTBP1, PTPRC, RAB1A, RAB5A, RAC1, RACGAP1, RANBP2, RHOA, RRM1, RRM2, SMAD4, SMC4, SPP1, SRSF1, STAT1, TFRC, TOP2A, TYMS, UBE2C, UBE2N, UBE2S, VEGFA, YWHAE, YWHAZ
Column: 41598_2020_76024_MOESM8_ESM.xlsx-Table_S7-CytoHubba
Caption: Stress. The top 100 nodes ranked by these four methods were selected (Supplementary Table **S7**)  Supplementary Information 8

Genes (100): ACTB, ACTR2, ADIPOQ, ALDH18A1, ARF1, BIRC5, BUB3, CANX, CAV1, CCNA2, CCNB1, CCT2, CD44, CDC20, CDC42, CDC5L, CDH1, CDK1, CENPA, CREB1, CXCL10, CXCR4, DICER1, DNAJC3, DTL, EIF4E, EPRS1, ERBB2, EZH2, FN1, FOXM1, FOXO3, GDI2, H2AC18, H2AZ1, H2BC21, HNRNPC, HNRNPH1, HSD17B6, HSP90B1, HSPA4, HSPA8, HSPD1, IGF1, ILF2, ISG15, ITGB1, JAK1, JUP, KIF11, KIF23, KIF2C, KIF4A, KIT, KMO, KPNA2, LAMP1, LPL, MAD2L1, MAPK1, MKI67, MMP9, MUCL1, NCBP1, NCOA3, NRAS, NUDT21, P4HB, PCNA, PIK3CA, PLEC, POLR2J, POLR2K, PTPRC, RAB1A, RAB5A, RAC1, RACGAP1, RANBP2, RBBP4, RFC5, RHOA, RIGI, RPS11, RRM1, RRM2, SMAD4, SPP1, SRSF1, STAT1, TFRC, THBS1, TMED2, TOP2A, TYMS, UBE2C, UBE2N, UBE2S, VEGFA, YWHAZ
Column: 41598_2020_76024_MOESM8_ESM.xlsx-Table_S7-Unnamed_8
Caption: Stress. The top 100 nodes ranked by these four methods were selected (Supplementary Table **S7**)  Supplementary Information 8

Genes (100): ACTB, ACTR2, ANLN, ASPM, BCL2L11, BIRC5, BUB1, BUB1B, BUB3, CANX, CAV1, CCNA2, CCNB1, CCNB2, CCNE2, CCT2, CD44, CDC20, CDC42, CDC5L, CDH1, CDK1, CDKN3, CENPA, CENPF, CENPU, CEP55, CFL1, CREB1, CTNNA1, CXCR4, DICER1, DTL, ECT2, EIF4E, ERBB2, EZH2, FEN1, FN1, FOXM1, FOXO3, H2AZ1, H2BC21, HMMR, HSP90AB1, HSP90B1, HSPA4, HSPA8, HSPD1, IGF1, ISG15, ITGB1, KIF11, KIF20A, KIF23, KIF2C, KIF4A, KIT, KPNA2, MAD2L1, MAPK1, MCL1, MCM4, MKI67, MMP9, MSH6, NCOA3, NDC80, NEK2, NRAS, NUF2, P4HB, PBK, PCLAF, PCNA, PIK3CA, PRC1, PRKDC, PTPRC, RAB1A, RAC1, RACGAP1, RANBP2, RFC5, RHOA, RRM1, RRM2, SMAD4, SMC2, SMC3, SMC4, SPP1, TFRC, TOP2A, TTK, TYMS, UBE2C, VEGFA, YWHAZ, ZWINT
Column: 41598_2020_76024_MOESM8_ESM.xlsx-Table_S7-Unnamed_10
Caption: Stress. The top 100 nodes ranked by these four methods were selected (Supplementary Table **S7**)  Supplementary Information 8

Genes (100): ACTB, ANLN, ASPM, BIRC5, BUB1, BUB1B, BUB3, CCNA2, CCNB1, CCNB2, CCNE2, CCT2, CD44, CDC20, CDC42, CDC5L, CDH1, CDK1, CDKN3, CENPA, CENPF, CENPK, CENPU, CEP55, CKAP2, CKAP5, CKS2, DLGAP5, DTL, E2F8, ECT2, ERBB2, EZH2, FEN1, FN1, FOXM1, GINS1, GTSE1, H2AZ1, H2AZ2, H2BC21, HELLS, HMMR, HNRNPC, HSPA4, HSPA8, IGF1, ITGB1, KIF11, KIF14, KIF20A, KIF23, KIF2A, KIF2C, KIF4A, KPNA2, MAD2L1, MAPK1, MCM4, MELK, MKI67, MMP9, NDC80, NEK2, NUF2, NUSAP1, PBK, PCLAF, PCNA, PIK3CA, POLR2K, PRC1, RAC1, RACGAP1, RAD21, RANBP2, RFC5, RHOA, RRM1, RRM2, SACK1D, SMC2, SMC3, SMC4, SPAG5, SPP1, SRSF1, TK1, TOP2A, TPX2, TTK, TYMS, UBE2C, UBE2N, UBE2S, UBE2T, UHRF1, VEGFA, ZWILCH, ZWINT
Column: 41598_2020_76024_MOESM8_ESM.xlsx-Table_S7-Unnamed_12
Caption: Stress. The top 100 nodes ranked by these four methods were selected (Supplementary Table **S7**)  Supplementary Information 8

Genes (100): ACTB, ANAPC5, ANLN, ASPM, BIRC5, BUB1, BUB1B, BUB3, CCNA2, CCNB1, CCNB2, CCNE2, CDC20, CDC42, CDC5L, CDH1, CDK1, CDKN3, CENPA, CENPF, CENPK, CENPU, CEP55, CKAP2, CKAP5, CKS2, DBF4, DLGAP5, DTL, E2F8, ECT2, ERBB2, EZH2, FEN1, FOXM1, GINS1, GTSE1, H2AZ1, H2AZ2, H2BC12, H2BC12L, H2BC21, H2BC5, H2BC9, HAT1, HELLS, HMMR, KIF11, KIF14, KIF20A, KIF23, KIF2A, KIF2C, KIF4A, KPNA2, MAD2L1, MAPK1, MAPRE1, MCM4, MELK, MKI67, MSH6, NDC1, NDC80, NEK2, NUF2, NUSAP1, PBK, PCLAF, PCNA, PPP2R5C, PRC1, PRKDC, RACGAP1, RAD21, RANBP2, RBBP4, RFC5, RHOA, RRM1, RRM2, SACK1D, SLBP, SMC2, SMC3, SMC4, SPAG5, TK1, TOP2A, TPX2, TTK, TYMS, UBE2C, UBE2S, UBE2T, UHRF1, VEGFA, WAPL, ZWILCH, ZWINT
Column: 41598_2020_76024_MOESM8_ESM.xlsx-Table_S7-Unnamed_14
Caption: Stress. The top 100 nodes ranked by these four methods were selected (Supplementary Table **S7**)  Supplementary Information 8

Genes (34): AURKA, BIRC5, BUB1B, BUB3, CCNA2, CCNB1, CCNB2, CDC20, CDC42, CDC5L, CDC6, CDK1, CDKN3, CENPA, EZH2, FOXM1, GAPDH, H2AZ1, KIF11, KIF20A, KIF23, KIF2C, KIF4A, KPNA2, MAD2L1, PCNA, RACGAP1, RANBP2, RRM1, RRM2, SMC4, TOP2A, TYMS, UBE2C
Column: 41598_2020_76024_MOESM9_ESM.xlsx-Sheet1-Cytohubba_and
Caption: similar between all groups. The result of Venn diagram is mentioned in Supplementary Table **S8**  Supplementary Information 9

Genes (36): ACTB, BIRC5, BUB3, CCNA2, CCNB1, CDC20, CDC42, CDC5L, CDH1, CDK1, CENPA, DTL, ERBB2, EZH2, FOXM1, H2AZ1, H2BC21, KIF11, KIF23, KIF2C, KIF4A, KPNA2, MAD2L1, MAPK1, MKI67, PCNA, RACGAP1, RANBP2, RFC5, RHOA, RRM1, RRM2, TOP2A, TYMS, UBE2C, VEGFA
Column: 41598_2020_76024_MOESM9_ESM.xlsx-Sheet1-Unnamed_5
Caption: similar between all groups. The result of Venn diagram is mentioned in Supplementary Table **S8**  Supplementary Information 9

Genes (26): BIRC5, BUB3, CCNA2, CCNB1, CDC20, CDC42, CDC5L, CDK1, CENPA, EZH2, FOXM1, H2AZ1, KIF11, KIF23, KIF2C, KIF4A, KPNA2, MAD2L1, PCNA, RACGAP1, RANBP2, RRM1, RRM2, TOP2A, TYMS, UBE2C
Column: 41598_2020_76024_MOESM9_ESM.xlsx-Sheet1-Unnamed_8
Caption: similar between all groups. The result of Venn diagram is mentioned in Supplementary Table **S8**  Supplementary Information 9

Paper: PMC7603345
